Source: Rummagene, which extracts columns of genes from supplementary tables. Genes are given as human symbols even where the study used another organism, and not in the table's order.

Genes (99): ADAMTS1, AKT2, ANGPT1, ANGPT2, APC2, ARHGAP1, AXIN1, BIRC5, CRKL, DOK1, DOK2, DOK3, EFNB1, EPHA3, EPHB1, EPHB3, F2R, F3, FGF12, FGF13, FGF2, FGF3, FGF5, FGF6, FGF7, FGF9, FGFR1, FGFR2, FGFR3, FGFR4, FLT1, FN1, FRS2, FZD2, FZD3, FZD5, GRAP, GRB2, HIF1A, HSPB2, HSPG2, JAG1, KDR, LPXN, MAP2K6, MAP3K1, MAP3K6, MAPK10, MAPKAPK3, NOTCH1, NOTCH2NLC, PAK3, PDGFA, PDGFB, PDGFC, PDGFD, PDGFRA, PEBP1, PECAM1, PF4, PIGF, PIK3C2B, PIK3C2G, PIK3CD, PIK3R1, PLCG2, PLD1, PPP2CB, PPP2R5E, PRKCB, PRKCD, PRKCQ, PRKD1, PTK2, PTPN6, PTPRB, RAC2, RAC3, RASA1, RBPJ, RHOC, RHOV, SERPINA1, SFRP1, SHC3, SPHK2, SPRY1, SPRY2, SRC, STK36, TEK, TGFB1I1, VEGFA, WNT1, WNT10A, WNT2B, WNT5A, WNT7A, YWHAE
Column: 10815_2022_Article_2396.nxml--Gene_symbol
Caption: PCOS vs controls, deposited in the GEO database, were retrieved and analyzed (Supplementary Table S**1**)  Dysregulated genes related to angiogenesis in the ovary of women with PCOS compared to controlsADAMTS1AKT2ANGPT1ANGPT2APC2ARHGAP1AXIN1BIRC5CRKLDOK1DOK2DOK3EFNB1EPHA3EPHB1EPHB3F2RF3FGF12FGF13FGF2FGF3FGF5FGF6FGF7FGF9FGFR1FGFR2FGFR3FGFR4FLT1FN1FRS2FZD2FZD3FZD5GRAPGRB2HIF1AHSPB2HSPG2JAG1KDRLPXNMAP2K6MAP3K1MAP3K6MAPK10MAPKAPK3NOTCH1NOTCH2NLCPAK3PDGFAPDGFBPDGFCPDGFDPDGFRAPEBP1PECAM1PF4PIGFPIK3C2BPIK3C2GPIK3CDPIK3R1PLCG2PLD1PPP2CBPPP2R5EPRKCBPRKCDPRKCQPRKD1PTK2PTPN6PTPRBRAC2RAC3RASA1RBPJRHOCRHOVSERPINA1SFRP1SHC3SPHK2SPRY1SPRY2SRCSTK36TEKTGFB1I1VEGFAWNT1WNT10AWNT2BWNT5AWNT7AYWHAE

Genes (66): AKT2, ANGPT1, ANGPT2, ARHGAP1, AXIN1, BIRC5, CRKL, EFNB1, EPHB1, F2R, F3, FGF2, FGF5, FGF7, FGF9, FGFR1, FGFR2, FGFR3, FLT1, FN1, FRS2, FZD3, FZD5, GRB2, HIF1A, HSPB2, HSPG2, JAG1, KDR, MAP2K6, MAP3K1, NOTCH1, PAK3, PDGFA, PDGFB, PDGFC, PDGFRA, PEBP1, PF4, PIGF, PIK3C2B, PIK3CD, PIK3R1, PLD1, PPP2CB, PPP2R5E, PRKCB, PRKCD, PRKD1, PTK2, PTPN6, RASA1, RBPJ, RHOC, SERPINA1, SFRP1, SPRY1, SPRY2, SRC, TEK, VEGFA, WNT1, WNT10A, WNT2B, WNT5A, WNT7A
Column: 10815_2022_2396_MOESM4_ESM.xlsx-miRNA-mRNA_dataset-Unnamed_1
Caption: pairs validated by low throughput studies which were taken for further analysis (Supplementary Table **S3**)  Supplementary Table S3 (XLSX 20 KB)

Paper: PMC8760593
